Paper: PMC12883035
Gene lists read by software from the paper's tables and supplementary files (Rummagene). Names were converted to human gene symbols, whatever the organism studied; row order is not kept.

Column: MCO2-7-e70637-s001.docx-2-Gene
Genes (19): IL1B, CXCL8, S1PR2, GAPDH, IL6, TNF, NR1H4, PKM, S100A9, PDK4, ACTB, GPBAR1, PFKP, LCN2, HIF1A, VDR, S100A8, SLC2A4, HK3
